Paper: PMC12248544
Source: Rummagene, which extracts columns of genes from supplementary tables. Genes are given as human symbols even where the study used another organism, and not in the table's order.

Column: cancers-17-02236.nxml-Table_A1-175_Genes_List_2018_2020
Genes (21): ATRX ATG2B ATM ASXL1 BCORL1 BCL10 BCL6 B2M ABCB1 ARID2 BPGM BCOR ARID1B TERT BCL2 ANKRD26 BIRC3 ARID1A ABL1 BLM APC

Column: cancers-17-02236.nxml-Table_A1-Expanded_to_290_Genes_List_2021_Onwards
Genes (20): BTG1 CARD11 CBLB CD79B CBLC BRAF CCND3 BRCA2 BRIP1 CD28 CCND1 BRCA1 BTK CDKN2A CBL CD58 CD79A CDKN2B CALR CDKN1A

Column: cancers-17-02236.nxml-Table_A1-Unnamed_2
Genes (21): DDX41 DIS3 CRLF2 CHD8 CXCR4 CUX1 TET2 DKC1 CSF3R CTCF CREBBP CSF1R CIITA CEBPA EP300 EED EGLN1 ELANE DNMT3A EGFR DNM2

Column: cancers-17-02236.nxml-Table_A1-Unnamed_3
Genes (21): GNAS FLT3 GNA13 EPHA7 FAS HAX1 GNAI2 FAT1 GATA1 GFI1 ETV6 GSKIP GNB1 GATA2 TNFAIP3 EZH2 TENT5C FOXO1 FBXW7 FBXO11 EPOR

Column: cancers-17-02236.nxml-Table_A1-Unnamed_4
Genes (21): IRF4 KMT2B JAK3 KMT2C IKZF2 IDH1 ITPKB KIT IDH2 IKZF3 KDM6A KMT2D HRAS TNFRSF14 ID3 JAK2 IRF8 JAK1 IL7R IKZF1 KMT2A

Column: cancers-17-02236.nxml-Table_A1-Unnamed_5
Genes (21): MYOM2 TP53 NRAS PALB2 LMO2 MCL1 MYC NT5C2 MFHAS1 LYN NOTCH1 KRAS MEF2B NOTCH2 NPM1 MAP2K1 MYD88 MTOR KRT20 NF1 MPL

Column: cancers-17-02236.nxml-Table_A1-Unnamed_6
Genes (21): PIK3CA PRKDC PDGFRB PIM1 RAD21 PDGFRA PRPF8 PPM1D PTEN RHOA PIK3CD PIGA RUNX1 PLCG2 PAX5 PHF6 TPMT RELN PTPN11 PRF1 PRDM1

Column: cancers-17-02236.nxml-Table_A1-Unnamed_7
Genes (21): SBDS STAT6 TCF3 STAT5B SUZ12 SOCS1 TRAF3 SGK1 SETDB1 SMC3 SYK STAT3 SETD2 TAL1 STAG2 SH2B3 SMC1A SRSF2 SETBP1 SF3B1 SRP72

Column: cancers-17-02236.nxml-Table_A1-Unnamed_8
Genes (7): NSD2 XPO1 WT1 ZRSR2 ZAP70 U2AF1 VHL

Column: cancers-17-02236.nxml-Table_A1-Unnamed_9
Genes (21): CDC25C CEBPE BRD4 BLNK CD22 AKT3 CCR4 BCL7A ASXL2 CACNA1H ARID5B BAX AXIN1 BTG2 CDKN1B ATP6V1B2 SP140 BCL11B ALK CD70 CDK6

Column: cancers-17-02236.nxml-Table_A1-Unnamed_10
Genes (21): FAT3 CYLD DOT1L DHFR DUSP2 CHD2 EGR1 CHEK2 EBF1 EGR2 ERG FGFR3 G6PC3 DTX1 CIC ERBB3 FAT4 DDX3X ETNK1 STAT5A DNAH10

Column: cancers-17-02236.nxml-Table_A1-Unnamed_11
Genes (21): ITK TCF3 MLH1 IKBKB HUWE1 LTB MGA IGLL5 JUNB H1-3 GATA3 MAX KLHL6 H1-5 H1-2 MED12 KLF2 MDM2 KAT6A HFE H1-4

Column: cancers-17-02236.nxml-Table_A1-Unnamed_12
Genes (21): NFKBIA NOTCH3 NUDT15 NOTCH4 NTRK1 PLCG1 P2RY8 NBN POT1 MSH6 PMS2 TINF2 PIK3R1 NTRK2 NFKBIE MSH2 PIM2 PRKCB POU2AF1 PML NTRK3

Column: cancers-17-02236.nxml-Table_A1-Unnamed_13
Genes (21): RARA TRAF2 SF3A1 RPL10 SH2D1A PTPRT PTPRD RPS15 RAD50 RTEL1 RRAGC PTPN2 SLC29A1 SETD1B PTPN6 RB1 PTCH1 SMARCB1 SF1 SMARCA4 PRKD2

Column: cancers-17-02236.nxml-Table_A1-Unnamed_14
Genes (11): WAS TRAF5 CDC50A TYK2 U2AF2 TBL1XR1 ZFHX4 ZMYM3 UBR5 SPEN TET1
